Paper: PMC3680943
Gene lists read by software from the paper's tables and supplementary files (Rummagene). Names were converted to human gene symbols, whatever the organism studied; row order is not kept.

Column: bcr3246-S4.XLS-Supplementary_Dataset_S1-Unnamed_3
Caption: File 2, Figure S2A. Further comparison of the tumor and normal vasculature samples identified **4**  Additional file 4Supplementary Datasets Sheets 1 and 2. Sheet 1: List of genes differentially expressed between normal and tumor vasculature. Sheet 2A-C: Lists of genes differentially expressed between normal vasculature and A and B tumor vascular-subtype members  Click here for file
Genes (393): ABCD4, ABHD11, ACBD3, ACO2, ADAMTS14, ADAP2, AGXT, AHCY, AIF1, AIFM1, AIP, AK2, AKR7A2, ALG1, ALG3, ALOX5AP, AMOTL2, AMPD1, AMPD3, ANAPC11, ANXA3, AP2B1, APOC1, APRT, ARL6IP1, ARMC9, ASCL2, ATOX1, ATP5ME, ATP6AP1, ATP6V0C, ATP6V1F, ATP8B4, B4GALT1, BAX, BEX3, BICDL2, BIK, BIRC5, BLTP1, BOLA2B, BRK1, BSPRY, C1QTNF6, CA12, CALCOCO2, CALR, CAPG, CAPN6, CBX7, CCDC127, CCDC24, CCDC74B, CCL15, CCND2, CD24, CDC50B, CDCA5, CDKN1C, CERS6, CFAP68, CFB, CFD, CHRDL1, CHST11, CISH, CKAP4, CKS2, CLDN3, CMTM3, CMTM6, CNN1, COL11A1, COL13A1, COL18A1, COL1A1, COL1A2, COL3A1, COL4A2, COL5A1, COL5A2, COL8A1, COL8A2, COMP, COPS9, COPZ1, COX5B, COX6B1, COX6C, COX8A, CRABP2, CREB3L1, CRIP1, CRK, CTPS1, CTSB, CXCL12, CXCR4, CYB561D2, CYP2B6, CYRIB, DAP3, DBN1, DDB1, DDR1, DERL1, DHCR24, DHRSX, DLG3, DNALI1, DST, DTL, DYNLT1, ECI1, EIF3J, ELAPOR1, ELOB, EMC10, EMC3, ENC1, ENPP1, ENTREP1, EPCAM, EPN3, ERCC5, EVL, EXOSC7, F11R, F8, FAAH2, FADD, FAM107A, FAM110A, FAM234B, FAM89B, FANCG, FAP, FARP1, FAXDC2, FBP1, FGD3, FJX1, FMO2, FNDC3B, FOXO1, FRS3, GAA, GGN, GOLGA5, GP9, GPRASP1, GPX1, GRN, GRP, GSS, H1-2, H2AC12, H2AC14, H2AC15, H2AC18, H2AC8, H2AJ, H3-3A, H3C1, H3C10, H3C15, H3C6, H3C7, H4C13, H4C2, H4C3, H4C4, HAVCR2, HK2, HMOX1, HOMER3, HOXA3, HYPK, IFI30, IMPDH2, INHBA, IRX3, ITGAX, ITGB2, ITPK1, JADE1, JCHAIN, JPT1, KAT5, KLHDC9, KMT2A, KMT2E, KRT14, KRT18, KRT19, KRT8, L3HYPDH, LAD1, LAGE3, LAMP5, LEF1, LGALS1, LGALS8, LGALS9, LIFR, LMNB2, LOXL1, LRRC59, LRTM1, LSM4, LTBP4, LYPD1, MARVELD2, MCTP2, MCTS1, MFAP4, MGST3, MICAL2, MICU3, MIF, MLEC, MMP11, MMP23B, MRPL14, MRPL41, MRPL47, MRPL53, MRPS12, MRPS14, MSR1, MUC1, MYB, MZT2B, NAA38, NACC1, NDUFA6, NDUFA7, NDUFB2, NDUFV3, NHERF1, NHSL3, NINJ1, NREP, NSD1, NUDT10, NUDT21, OBSCN, OCIAD2, OMA1, ORMDL2, OVOL1, OVOL2, PBX1, PCCB, PCDH17, PCLAF, PDE2A, PDE4DIP, PDZD11, PHPT1, PIGT, PKP3, PLEKHA7, PMEPA1, POLR2I, POLR2L, POTEM, PPDPF, PRDX5, PREX1, PRKD3, PRMT5, PRR15, PRR15L, PRRT3, PSMD3, PTRH2, PYCR1, QDPR, QSOX1, RAB11FIP4, RAB15, RAB31, RAB5IF, RABAC1, RACGAP1, RASEF, RASL11B, REPIN1, RFFL, RFLNA, RHOC, RRAD, RSPH9, S100A11, S100P, SAC3D1, SAR1A, SCARA5, SCCPDH, SDF2L1, SDSL, SEC13, SERF2, SERPIND1, SFRP1, SIGIRR, SIPA1L3, SIX1, SLC16A3, SLC24A3, SLC29A1, SLC39A11, SLC39A4, SLC39A8, SLC44A2, SLC7A8, SLCO4A1, SMAD3, SMIM29, SND1, SNRK, SNRPB2, SNRPD2, SNRPD3, SORD, SPACA9, SPARC, SPINT2, SQLE, SQOR, SRPX, SSR2, STXBP2, SUDS3, SYCE2, SYNDIG1, SZRD1, TAF9B, TALDO1, TECPR2, TESMIN, THBS2, THY1, TIMM10, TK1, TMEM125, TMEM127, TMEM132A, TMEM141, TMEM160, TMPRSS2, TNFRSF12A, TNFRSF17, TNPO2, TNXB, TPO, TRAF7, TRAPPC5, TRPM6, TSEN34, TSPYL2, TTC39A, TUBB3, TUFT1, TUSC2, TXNDC17, TXNIP, TYROBP, UBD, UBE2C, UBE2K, UBE2Z, UGGT1, UHRF1, UNC5B, UQCC2, UQCR10, UQCR11, USP39, VAMP8, VAV3, VEGFD, VPS4A, VWCE, XBP1, YIF1A, YY1AP1, ZFYVE1, ZNF469, ZNF587, ZNF689, ZWINT

Column: bcr3246-S4.XLS-Supplementary_Dataset_S2-Unnamed_3
Genes (1673): A2M, ABCD4, ABCE1, ABHD11, ABHD18, ABHD2, ABL2, ACAP1, ACBD3, ACO2, ACOT2, ACP6, ACR, ACTA2, ACTB, ACTG1, ACTR10, ADAM33, ADAMTS14, ADAMTS9, ADAP2, ADGRA2, ADGRA3, ADGRE1, ADH4, ADM, ADRA2A, AEBP1, AFDN, AFF1, AGPAT1, AGXT, AHCY, AIF1, AIFM1, AIP, AK2, AK3, AK4, AKAP11, AKAP13, AKR1C1, AKR1C3, ALB, ALDH1B1, ALDH5A1, ALDH7A1, ALG1, ALG11, ALG3, ALPL, AMOTL2, AMPD1, AMY1C, AMZ2, ANAPC11, ANAPC4, ANGEL2, ANGPT2, ANGPTL4, ANKHD1, ANKRD11, ANKRD36, ANO1, ANO6, ANP32A, ANP32D, ANTXR1, ANTXR2, ANXA1, ANXA11, ANXA2, ANXA3, ANXA4, AOC3, APLN, APMAP, APOBEC3F, APOC1, APRT, AQP3, AREL1, ARF1, ARF4, ARHGAP11A, ARHGAP31, ARHGAP42, ARHGDIB, ARHGEF10, ARID3A, ARL3, ARL4C, ARL6IP1, ARMC9, ARNT, ARPC2, ARPC3, ARRDC4, ASCC3, ASCL2, ASH2L, ASPN, ASXL2, ATAD1, ATF4, ATOX1, ATP10A, ATP11C, ATP13A3, ATP1B1, ATP1B2, ATP1B3, ATP2A2, ATP2B1, ATP2B4, ATP2C1, ATP5F1E, ATP5IF1, ATP5ME, ATP5MJ, ATP5MK, ATP5PB, ATP5PD, ATP5PF, ATP5PO, ATP6AP1, ATP6V0C, ATP6V0E2, ATP6V1F, ATP6V1G1, ATXN2, AUP1, AVIL, AXIN1, AZGP1, AZI2, B3GALT6, B4GALT1, BAG1, BAG4, BAIAP2, BAMBI, BBS5, BCAT1, BCLAF1, BEX3, BFSP1, BGLAP, BHLHE23, BICDL2, BIK, BLOC1S4, BLTP1, BMAL1, BNIP3L, BOK, BOLA2B, BPGM, BPNT2, BRAP, BRK1, BSPRY, BTBD1, BTD, BZW1, BZW2, C11orf24, C19orf33, C1QTNF6, C1R, C2CD4B, CA12, CACFD1, CACNG5, CADM1, CALCOCO2, CALD1, CALM1, CALR, CALU, CAMK2N1, CAMSAP3, CAMTA1, CAND1, CANX, CAPG, CAPN6, CAPRIN1, CARD9, CASP4, CASP7, CAST, CAVIN3, CBX7, CCDC102B, CCDC138, CCDC24, CCDC47, CCDC6, CCDC74B, CCDC92, CCDC93, CCL15, CCN1, CCN4, CCNA2, CCND2, CCND3, CCNDBP1, CCNH, CCT7, CCT8, CD109, CD33, CD3E, CD44, CD47, CD59, CD99, CD99L2, CDC26, CDC37L1, CDC50B, CDC73, CDCA5, CDH11, CDIP1, CDK2AP1, CDK6, CDKL5, CDKN1C, CDS2, CELF2, CENPB, CEP15, CEP85, CEP95, CERK, CERS6, CETN2, CFAP263, CFAP298, CFAP68, CFC1, CFD, CFH, CFHR1, CH25H, CHCHD2, CHD7, CHIC1, CHKA, CHN1, CHRDL1, CHST11, CHST8, CHSY1, CIART, CIPC, CISD1, CISH, CKAP2, CKAP4, CKLF, CKS2, CLDN3, CLEC14A, CLIC4, CLTA, CMTM3, CMTM6, CNIH1, CNN1, CNN3, CNPY2, COA6, COL10A1, COL11A1, COL12A1, COL13A1, COL14A1, COL15A1, COL16A1, COL17A1, COL18A1, COL1A1, COL1A2, COL3A1, COL4A1, COL4A2, COL5A1, COL5A2, COL6A1, COL8A1, COL8A2, COMMD6, COMP, COPB2, COPG2, COPS3, COPS4, COPS7A, COPS9, COPZ1, COPZ2, COX5A, COX5B, COX6A1, COX6C, COX7A2, COX7B, COXFA4, CPE, CPQ, CPSF4, CRABP2, CREB3L1, CREB3L4, CREBL2, CREM, CRIP1, CRIPTO3, CRK, CRKL, CROT, CRTC3, CRYZ, CRYZL1, CSNK1A1, CSNK1G3, CSRP2, CT83, CTBP2, CTNNB1, CTPS1, CTSB, CTSK, CXCL12, CXCL3, CXCR4, CYB561D2, CYCS, CYP1B1, CYP20A1, CYP21A2, CYP24A1, CYP26A1, CYP2B6, CYP51A1, CYRIB, CYYR1, DAD1, DAP3, DARS1, DBN1, DCAF11, DCAF8, DCLK1, DCLK2, DCN, DCXR, DDR1, DDR2, DDX24, DDX3X, DDX50, DENND10, DENND1A, DERL1, DGKD, DHCR24, DHCR7, DHRS1, DHRSX, DIPK2A, DISC1, DKK3, DLC1, DLG3, DMRT3, DNAJA1, DNAJC15, DNALI1, DOCK1, DOCK10, DOCK4, DOK7, DOP1B, DOT1L, DPM3, DPP8, DPYSL2, DPYSL3, DRC4, DSG2, DST, DSTN, DTL, DTWD1, DUSP16, DUSP22, DYNC1LI2, DYNLL1, DYNLT1, DYRK2, DYRK3, DZIP1L, ECE2, ECI1, ECT2, EDF1, EDIL3, EDN1, EEA1, EEF1A1, EEF1B2, EFEMP1, EGLN3, EGR1, EGR2, EID1, EIF1, EIF1AY, EIF1B, EIF2AK1, EIF3A, EIF3E, EIF3H, EIF3J, EIF3L, EIF3M, EIF4E2, EIF4EBP1, EIF4EBP2, EIF4H, ELANE, ELN, ELOB, ELOC, ELOVL1, ELP2, ELP3, EMC10, EMC3, EMC4, EMC7, EMCN, EMG1, EML4, EMP1, ENAH, ENC1, ENTREP1, ENY2, EPAS1, EPCAM, EPG5, EPHB2, EPN3, EPS8, EPS8L2, ERCC5, ERH, ERI3, ERLIN2, ESPNL, ESRRA, ESYT2, ETFRF1, ETS2, EVL, EWSR1, EXO1, EXOSC4, EYA3, EZR, F11R, F12, F2RL2, F8, FAAH2, FABP4, FABP5, FADD, FAM107A, FAM110A, FAM124A, FAM131A, FAM13C, FAM168A, FAM241A, FAM8A1, FANCF, FAP, FARP1, FAS, FASN, FAXDC2, FBLN1, FBLN5, FBN1, FBP1, FBXO11, FBXO45, FBXW2, FDPS, FGD3, FGF4, FGFR1, FGL2, FJX1, FKBP1C, FKBP9, FLI1, FMO2, FN1, FNDC1, FNDC3B, FNTA, FOXA1, FOXN3, FOXO1, FOXP1, FRG1, FRMD1, FRS3, FRZB, FSTL1, FTL, FUBP1, FZD10, FZD7, G3BP2, GAA, GALNT15, GAREM1, GAS2L3, GAS6, GCLC, GDE1, GDF10, GDNF, GFAP, GGCT, GGTLC2, GIMAP8, GJB2, GLG1, GLI2, GLRX5, GMCL2, GMPPA, GMPR2, GNAQ, GNAS, GNG10, GNG11, GNL3, GOLGA5, GOLGB1, GOLIM4, GORASP2, GOSR1, GP9, GPALPP1, GPM6B, GPNMB, GPR180, GPR27, GPRASP1, GPSM3, GPT2, GPX1, GPX7, GRK5, GRM8, GRN, GRP, GRTP1, GSS, GSTM5, GTF2I, GTF3C6, GTPBP4, GUCY1A1, H1-2, H2AC11, H2AC12, H2AC14, H2AC15, H2AC17, H2AC18, H2AC25, H2AC8, H2AJ, H2AZ1, H3-3A, H3-4, H3-7, H3C1, H3C10, H3C12, H3C15, H3C4, H3C6, H3C7, H4C12, H4C13, H4C2, H4C3, H4C4, H4C6, H4C8, HACD3, HACL1, HAVCR2, HBA1, HBA2, HBP1, HEPH, HERPUD2, HGD, HIF1A, HIGD1B, HINT2, HIP1, HIPK1, HK2, HLTF, HMGB1, HMGN5, HMOX1, HMX2, HNRNPA1, HNRNPA3, HNRNPC, HNRNPCL1, HNRNPH1, HNRNPH3, HNRNPL, HNRNPM, HNRNPR, HNRNPUL1, HOMER3, HOOK3, HOXA3, HOXB2, HP1BP3, HPN, HPRT1, HRH1, HS6ST3, HSBP1, HSD17B11, HSD17B6, HSP90AA1, HSPA12A, HSPA13, HSPA1A, HSPA8, HSPH1, HTRA1, HTRA3, HYPK, IBTK, IDE, IFI16, IFI30, IFITM2, IGF1, IGFBP6, IGFBP7, IGSF6, IK, IKZF1, IL13RA1, IL32, IMMT, IMPACT, INHBA, INTS12, INTS13, INTS2, INTS9, IPO9, ISCU, ITGAV, ITGB1, ITM2B, ITPKC, IVNS1ABP, JADE1, JAK1, JCHAIN, JPT1, KALRN, KANK1, KAT5, KATNAL2, KCNE3, KCNG1, KDELR2, KDSR, KGD4, KHDRBS1, KIAA0586, KIAA1191, KIAA1586, KIF26B, KIF5C, KITLG, KLF13, KLF5, KLF6, KLHDC9, KLHL23, KLHL7, KLK13, KMT2A, KMT2E, KMT5A, KPNA2, KPNA4, KRT10, KRT18, KRT19, KRT71, KRTAP4-7, L3HYPDH, LACTB2, LAD1, LAGE3, LAMA4, LAMB1, LAMC1, LAMP5, LANCL1, LAPTM4A, LAPTM4B, LATS2, LBP, LDB2, LDHA, LDHB, LDLR, LDLRAD4, LEF1, LEPROT, LGALS1, LGALS3, LGALS8, LGALS9, LGALSL, LHFPL6, LIFR, LIMA1, LIME1, LIMS1, LINGO1, LIPH, LMNB2, LMO2, LMO7, LONRF1, LOXL1, LOXL2, LRP11, LRP12, LRPPRC, LRRC47, LRRC55, LRRC56, LRRC59, LRRC8A, LSM1, LSM3, LSM4, LSM5, LSM6, LSM8, LTBP4, LUM, LY6E, LYPD1, LZTS1, MACF1, MACO1, MADCAM1, MAF, MAFA, MAFB, MAGED1, MAGEH1, MALSU1, MAN1A1, MAN2A1, MAP1B, MAP1LC3A, MAP3K20, MAP7D1, MAP7D2, MAP9, MAPKAP1, MAPKAPK5, MARCKS, MARVELD1, MARVELD2, MAT2B, MBNL1, MBNL2, MBTPS1, MCAT, MCFD2, MCL1, MCM3, MCMBP, MCTP2, MCTS1, MDFIC, MDH1, ME1, MED28, MED4, MEIS2, MET, METTL13, METTL21A, MFAP4, MFN1, MFSD1, MFSD12, MGAT3, MGST3, MICAL2, MICU3, MID1, MIS18A, MITF, MKRN1, MLEC, MMP11, MMP15, MMP23B, MMS22L, MOB3B, MON2, MORN2, MPHOSPH9, MPLKIP, MPZL1, MRGPRF, MRPL14, MRPL16, MRPL20, MRPL3, MRPL36, MRPL41, MRPL47, MRPL51, MRPL53, MRPS10, MRPS12, MRPS14, MRPS28, MRPS6, MRRF, MSL1, MSMO1, MSN, MTCL1, MTFR2, MTMR9, MUC1, MUS81, MXRA5, MYADM, MYB, MYCBP, MYCBP2, MYEF2, MYH9, MYL6, MYLK, MYO1B, MYO1E, MYOF, MZF1, MZT2B, NAA38, NAB1, NAB2, NACA, NACA2, NACC1, NAIP, NAP1L1, NBPF11, NBPF15, NBR1, NCAPH2, NDUFA1, NDUFA6, NDUFA8, NDUFB2, NDUFB3, NDUFB4, NDUFB6, NDUFB8, NDUFB9, NDUFC2, NDUFS4, NDUFS6, NDUFV3, NECAB1, NECAP2, NECTIN3, NEDD9, NEIL3, NEK2, NEMF, NEURL1, NEXN, NFAT5, NFE2L2, NFIB, NFIC, NFYB, NHERF1, NHSL3, NIBAN1, NIBAN2, NIF3L1, NINJ1, NIT2, NKTR, NLRC3, NLRP1, NLRP2, NMD3, NMRK1, NNMT, NOC3L, NOL7, NOSTRIN, NOTCH3, NPBWR1, NPEPPS, NPHP3, NQO2, NR2C1, NR2F2, NR4A1, NREP, NRIP2, NRP1, NSD1, NSD3, NSFL1C, NUAK1, NUCLEOLIN, NUDT10, NUDT22, NUDT4, NUDT8, NUP214, NUP50, NUP54, OAZ1, OBSCN, OCIAD2, OGA, OGDH, OLFML3, OR51E2, ORMDL1, OSBPL2, OSBPL8, OSBPL9, OSGEPL1, OVOL1, OVOL2, P2RX5, P2RY14, P4HA2, P4HB, PABIR1, PABPC1, PABPC3, PABPN1, PACRGL, PAFAH1B1, PAIP1, PALB2, PALLD, PALM2AKAP2, PANX1, PARK7, PARL, PARP14, PARVG, PBX1, PCBD2, PCCB, PCDH17, PCGF5, PCK1, PCK2, PCLAF, PCMT1, PCNP, PDE2A, PDE4DIP, PDE8A, PDGFA, PDGFRB, PDHX, PDIA4, PDK1, PDK3, PDLIM3, PDPK1, PDZD11, PEA15, PEAK1, PEMT, PFDN2, PGAM1, PGK1, PGM2L1, PGPEP1, PHF2, PHF20L1, PHIP, PHLDA1, PHLDA2, PHLDB2, PHPT1, PIDD1, PIGC, PIGT, PIGY, PIK3CB, PILRA, PIP4K2A, PITPNA, PITRM1, PKN2, PKNOX1, PKP3, PLAGL1, PLAU, PLCE1, PLCXD3, PLD1, PLEKHA1, PLEKHF2, PLEKHS1, PLK2, PLOD2, PLPBP, PLPP7, PLXNA1, PMEPA1, PMP22, PNPLA8, PNRC1, PODXL, POGLUT2, POLK, POLR1F, POLR2I, POU2F1, PPDPF, PPFIBP2, PPHLN1, PPIC, PPIL4, PPM1A, PPP1R12B, PPP1R14B, PPP1R14C, PPP1R16A, PPP1R16B, PPP1R2, PPP1R8, PPP2CA, PPP2CB, PPP2R1A, PPP3CB, PRADC1, PRCP, PRDX5, PREPL, PREX1, PRKD3, PRMT2, PRMT5, PRPS2, PRR15, PRR15L, PRR16, PRRC2B, PRSS23, PRSS36, PSENEN, PSIP1, PSMA3, PSMA6, PSMB1, PSMB7, PSMC1, PSMD12, PSMD14, PSMD3, PSMD7, PSME3IP1, PTAR1, PTCD3, PTGER3, PTGIR, PTGR2, PTK2, PTMA, PTP4A1, PTP4A2, PTPN2, PTPRB, PTPRK, PTRH2, PUM1, PUM3, PUS10, PUS3, PUS7, PWWP2B, PXDN, PYCR1, PYCR3, PZP, QDPR, QKI, QSOX1, QTMAN, RAB10, RAB11FIP4, RAB15, RAB23, RAB29, RAB31, RAB40A, RAB5IF, RABGGTB, RAD23B, RALA, RAMP1, RAN, RAP1B, RAP1GDS1, RARA, RASL11B, RASSF7, RB1, RBFOX2, RBM12, RBM34, RBMS1, RBMS3, RBMX, RBPJ, RCAN1, RCAN2, RCN1, REEP3, REEP6, RELL1, RELT, RFFL, RFLNB, RFTN1, RGCC, RGL1, RGS16, RGS20, RGS3, RGS5, RHOA, RHOC, RHOH, RHOQ, RHOT1, RHPN2, RINT1, RIOK2, RIT1, RMND1, RMND5B, RMP64, RNF11, RNF115, RNF128, RNF130, RNF149, RNF19B, RO60, ROCK1, ROCK2, RP9, RPA3, RPL10, RPL10A, RPL11, RPL12, RPL13A, RPL17, RPL19, RPL21, RPL22, RPL22L1, RPL23, RPL23A, RPL24, RPL26, RPL26L1, RPL3, RPL31, RPL34, RPL36A, RPL36AL, RPL4, RPL5, RPL6, RPL7A, RPL9, RPP40, RPS13, RPS14, RPS15A, RPS20, RPS23, RPS24, RPS25, RPS27A, RPS27L, RPS3A, RPS5, RPS6, RPS6KA3, RPS7, RPS8, RPUSD3, RRAD, RRAGA, RRBP1, RRN3, RRP1B, RSPH9, RSPRY1, RTN1, RTRAF, RUFY2, RUNX1T1, S100A1, S100A11, S100P, SAC3D1, SACK1A, SACK1E, SACS, SAT1, SAXO6, SCARA5, SCCPDH, SCHIP1, SCRN1, SCUBE2, SCYL1, SDCCAG8, SDF2L1, SEC13, SEC24A, SEC61B, SEC61G, SEC63, SECISBP2, SELENOH, SEMA5B, SERBP1, SERF1A, SERF2, SERINC3, SERP1, SERPINF1, SESN1, SET, SETBP1, SETX, SEZ6L2, SF3B6, SFRP1, SFRP2, SFXN2, SGCD, SGTA, SH3BGRL, SH3BGRL3, SH3BP5, SH3D19, SH3KBP1, SIAE, SIGIRR, SIPA1L3, SIX1, SKP1, SLAIN2, SLAMF9, SLC16A3, SLC20A1, SLC24A3, SLC25A24, SLC25A3, SLC25A5, SLC27A4, SLC2A14, SLC30A10, SLC35F2, SLC37A2, SLC39A11, SLC39A12, SLC39A4, SLC39A8, SLC43A1, SLC7A8, SLCO4A1, SLFN11, SLIRP, SLMAP, SMAD3, SMARCE1, SMC5, SMCR8, SMIM11, SMIM29, SMOC1, SMURF2, SMYD2, SND1, SNRK, SNRNP27, SNRPB2, SNRPD1, SNRPD2, SNRPD3, SNRPF, SNRPG, SNU13, SNX3, SNX6, SOD1, SON, SORD, SORL1, SOX4, SP100, SPACA9, SPAG1, SPAG9, SPARC, SPARCL1, SPATS2L, SPINT2, SPON1, SPON2, SPOP, SPPL2B, SPPL3, SQLE, SREK1, SRGAP1, SRP72, SRP9, SRPRB, SRPX, SRPX2, SRRM4, SRSF10, SRSF3, SRSF4, SSBP1, SSBP4, SSPN, SSR1, SSR2, STAM2, STAR, STARD13, STMN1, STOM, STOX2, STRAP, STX12, STXBP2, STXBP6, SUCLG1, SUDS3, SULF1, SULF2, SUMO2, SURF4, SUSD1, SUSD3, SUSD6, SYCE2, SYCP2, SYNCRIP, SYNDIG1, SYNGR1, SYNGR2, SYNPO2, TAF1A, TAF9B, TAGLN2, TALDO1, TAOK1, TARS1, TBL1XR1, TBL3, TCEAL8, TCF25, TCF4, TCF7, TCP1, TCTN1, TECPR2, TENT5A, TERF1, TESMIN, TET1, TF, TFAM, TFDP2, TFF3, TFPI, TGFBI, THAP5, THBS2, THBS4, THOC5, THSD7A, THY1, TIMM10, TIMM13, TIMM8B, TIMP1, TK1, TLCD3B, TLCD5, TLK2, TLN2, TMA7, TMBIM6, TMC5, TMEFF1, TMEM125, TMEM127, TMEM132A, TMEM135, TMEM141, TMEM160, TMEM165, TMEM184B, TMEM217, TMEM230, TMEM38A, TMEM50A, TMEM59, TMEM63A, TMEM71, TMEM87A, TMPRSS2, TMSB10, TMSB4X, TMTC1, TMX2, TNFAIP6, TNFRSF10B, TNFRSF12A, TNFRSF21, TNK2, TNN, TNXB, TOMM7, TP63, TPI1, TPM1, TPM2, TPM4, TPMT, TPO, TPST1, TPT1, TRA2B, TRAF1, TRAF7, TRAM1, TRAPPC5, TRIB3, TRIM11, TRIM25, TRIM59, TRIO, TRIP12, TRMO, TRPS1, TSPAN3, TSPAN32, TSPAN9, TTC13, TTC14, TTC39A, TTF2, TTI2, TTYH1, TUBA1B, TUBA1C, TUBB3, TUBB6, TUFT1, TUG1, TUSC2, TUT4, TWSG1, TXN, TXNDC15, TXNDC17, TXNDC5, TXNIP, TXNL1, TXNL4A, TYMS, TYROBP, TYW3, U2AF1L4, UBAC2, UBD, UBE2C, UBE2D3, UBE2E3, UBE2J2, UBE2K, UBE2N, UBE2Z, UBE3A, UBL4B, UBL5, UBQLN2, UBR2, UBR5, UBXN11, UFD1, UGGT1, UGP2, UGT2B10, UHRF1, UMPS, UNC5B, UQCC2, UQCR10, UQCR11, UQCRB, UQCRC2, UQCRFS1, UQCRH, USP16, USP21, USP35, USP38, USP39, USP8, USP9X, UTP11, UTP3, UTRN, VAMP8, VAPA, VAV3, VCAN, VDR, VEGFD, VEZF1, VIM, VKORC1, VMA12, VPS35, VPS4A, VPS54, VTI1B, VWCE, WAC, WASF1, WASHC2C, WBP4, WDR1, WDR72, WDR82, WSB1, WSB2, WT1, WWC3, WWOX, WWTR1, XBP1, XKR3, XRCC6, XRN2, XYLT1, YBX1, YIF1A, YIPF1, YIPF5, YOD1, YTHDF2, YWHAB, YWHAG, YWHAQ, YY1AP1, ZBED5, ZBTB9, ZC2HC1C, ZDHHC16, ZDHHC20, ZDHHC24, ZFP36, ZFP36L1, ZFP69, ZFYVE1, ZIC2, ZMIZ1, ZMYND8, ZNF100, ZNF132, ZNF136, ZNF154, ZNF16, ZNF189, ZNF24, ZNF248, ZNF253, ZNF292, ZNF304, ZNF397, ZNF429, ZNF451, ZNF462, ZNF469, ZNF511, ZNF521, ZNF524, ZNF544, ZNF562, ZNF565, ZNF581, ZNF613, ZNF638, ZNF646, ZNF652, ZNF689, ZNF785, ZNF791, ZNF813, ZNF92, ZNG1F, ZYG11B, ZZEF1
